Paper: PMC6616958
Gene lists read by software from the paper's tables and supplementary files (Rummagene). Names were converted to human gene symbols, whatever the organism studied; row order is not kept.

Column: medi-98-e16148-s001.docx-2-GeneSymbol
Caption: Supplemental Digital Content
Genes (103): GRID2 NAB1 ZCCHC7 TNPO1 ZNF124 FBN1 RANBP17 TEX2 KLHL24 NCEH1 LMBR1 GLT1D1 ASAP1 SPECC1 RNASEH2B ZNF536 CSGALNACT2 LRP6 UNC13C NECTIN3 TBC1D4 FOXN2 LRMDA SMO MYO9A SNX9 ATXN1 CACNG7 PPFIA2 KANSL1L DNAH14 LPAR1 NBAS ACVR2A ANKDD1A SEPTIN6 AGBL3 PARD3 ZNF512 RNF144A PCDHA13 MTARC2 SMYD3 CECR2 MTUS1 RAB3GAP1 SLC38A11 PDE8A NSF LCLAT1 FGFR1 FRAS1 JAZF1 NALF1 EBF3 GAB1 PRKD3 ACER2 MAPK4 SMOC1 PPP6R2 PPA2 TTC39C BICD1 PRDM5 ASB3 ANKH DEF6 ADGRB3 TYW1 SDC4 PHLDB2 RIMS1 KDM1B ANO10 ZBTB8A ECE1 NRXN3 TMTC2 SYNE1 KITLG EFTUD2 GPR143 SPICE1 STXBP5 SLAIN1 CDK8 ZNF532 PKNOX1 ACER3 ATP6V0A1 ACSS3 KIF13A CRKL ZNF608 PRUNE2 TENM3 ACAD10 AMOTL1 SFMBT2 RIMS2 GLIS2 PLXNC1
